Paper: PMC12096534
Source: Rummagene, which extracts columns of genes from supplementary tables. Genes are given as human symbols even where the study used another organism, and not in the table's order.

Column: 13321_2025_Article_1017.nxml-Table_8-Gene_name
Genes (15): ACR, CD4, CD79A, CRP, CXCL8, HLA-DRB1, IL10, IL17A, IL2, IL6, PRTN3, PTGS2, TNF, TNFRSF10A, TNFSF11
